Paper: PMC4349448
Source: Rummagene, which extracts columns of genes from supplementary tables. Genes are given as human symbols even where the study used another organism, and not in the table's order.

Column: pone.0118830.s003.pdf-0-Specificity
Caption: CD8 and CD19 with fluorochrome-conjugated antibodies and for vitality with a Live/Dead staining dye (**S2 Table**)  Antibodies and other reagents used to stain cells for flow cytometry analysis.(PDF)  Click here for additional data file
Genes (7): CD19, CD4, CD8A, IL4, IL13, IL10, IL17A

Column: pone.0118830.s002.pdf-0-EBI3
Caption: (Applied Biosystems) and predesigned and validated TaqMan technology primers and hydrolysis probes were used (**S1 Table**)  Targets used in gene expression analysis by PCR.(PDF)  Click here for additional data file
Genes (22): IL17A, FOXP3, TGFB1, IFNG, IL10, RORC, IL12A, TNF, RORA, CASC3, MAF, IL1RN, IL4, GATA3, TBX21, IL27, IL6, EOMES, GAPDH, IL1B, UBE2D2, IL18

Column: pone.0118830.pdf-2-Unnamed_0
Genes (31): RCN2, PLAGL1, TNFRSF8, SOD2, PSMC6, PSEN1, RPS6KA4, TLR4, PDP1, UTRN, TLR8, ZFP36L1, ZEB2, WARS1, THOC1, STAT1, RHOB, ERLIN2, SH2B2, TRIM38, RPL18, RAC2, SNX4, SGK1, SFSWAP, RHOQ, RNH1, SLC26A2, ZFP36, TRIB1, TRIM8

Column: pone.0118830.pdf-4-Unnamed_1
Genes (16): MAF, TGFB1, IFNG, IL1RN, RORA, IL1B, TBX21, IL27, GATA3, GEN1, FOXP3, IL12A, EBI3, IL18, RORC, IL10
